Paper: PMC12095155
Gene lists read by software from the paper's tables and supplementary files (Rummagene). Names were converted to human gene symbols, whatever the organism studied; row order is not kept.

Column: Table2.xls-Sheet1-Supplementary_Table_2_List_of_the_mRNAsi_associated_mRNAs
Genes (463): AASDHPPT ABCB10 ABCC4 ACAT2 ACP1 ACTL6A ACYP1 ADRA2C AGL AHCY AIFM1 AIRIM AK2 ANKRD27 ANP32E APIP ARPC5L ASF1B ASPM ASRGL1 ASS1 ATAD2 ATF1 ATP5MC1 ATP5MC3 ATP5ME ATP5MJ ATPAF1 AURKA AURKB B3GALNT1 BARD1 BCCIP BCL11A BDH1 BEX2 BIRC5 BLM BOLA3 BRCC3 BRI3BP BTG3 BUB1B BUB3 BYSL BZW2 C19orf53 C1QBP C21orf91 C5orf34 C8orf33 CBS CBX3 CCDC6 CCDC77 CCNA2 CCNB1 CCNE1 CCT5 CCT6A CD2AP CDC20 CDC25C CDC6 CDC7 CDCA3 CDCA5 CDCA7 CDCA7L CDCA8 CDH12 CDK1 CDK16 CDK2 CDKN3 CEBPG CENPA CENPE CENPF CENPH CENPK CENPM CENPQ CEP55 CEP76 CHCHD3 CHEK1 CHODL CKAP2 CKS1B CKS2 CLGN CLNS1A COX5A COX8A CPSF3 CPSF6 CPT2 CRABP1 CRIPT CSE1L CSPG5 CSTF1 CSTF3 CTPS1 CXADR CYC1 CYP2J2 CYP4B1 DBF4 DCUN1D1 DDX11 DDX21 DDX39A DDX49 DEK DEPDC1 DEPDC1B DHCR24 DHCR7 DHFR DHX15 DLAT DLGAP5 DNA2 DNM1L DNMT1 DPP3 DTL DTYMK E2F3 E2F5 E2F8 ECI1 ECT2 EEF1E1 EHHADH ELOVL6 EMX2 EPCAM ESF1 ESPL1 EXOSC4 EXOSC5 EXOSC9 EZH2 FANCG FANCI FANCL FBXO21 FBXO5 FEN1 FIRRM FLVCR1 FMR1 FOXM1 FRAT2 GEMIN6 GGH GINS1 GLDC GMNN GMPR GMPS GNL2 GNPNAT1 GOLT1B GPD2 GPR160 GPRC5B GPT2 GTPBP4 GTPBP8 GTSE1 H2AC14 H2AC8 H2AZ1 H2BC12 H2BC12L H2BC9 H4C8 HDAC1 HDGF HELLS HERC5 HJURP HK2 HLTF HMGA1 HMGB2 HMGB3 HMMR HOMER2 HOOK1 HPDL HPRT1 HSD17B10 HSPE1 HTR3A ID1 IDH1 IDH3B IDI1 IFT70A IMMP1L INTS13 ISG15 ITGB3BP KHDC4 KIF11 KIF14 KIF15 KIF18A KIF18B KIF20A KIF23 KIF2C KIF4A KNTC1 KPNA2 LDHB LIG1 LMNB1 LPAR3 LRP8 LRPPRC LRRC8D LSG1 LSM2 LSM4 LSM5 MAD2L1 MAGEF1 MAP7 MCCC1 MCM10 MCM2 MCM3 MCM4 MCM5 MCM6 MCM7 MEA1 MELK MIS18A MKI67 MLF1 MNS1 MPPED2 MRPL11 MRPL13 MRPL15 MRPL3 MRPL34 MRPL4 MRPL48 MRPS10 MRPS15 MRPS18B MRPS21 MRPS23 MRPS33 MRPS35 MRS2 MSH2 MSH6 MTHFD2 MTIF2 MTX2 MYB MYBL2 MYCL MYEF2 NARS2 NASP NCAPD2 NCAPG NCAPG2 NCAPH NCBP2 NCK1 NDC1 NDC80 NDUFA7 NDUFA9 NDUFAB1 NDUFB5 NDUFS1 NDUFS6 NEK2 NEO1 NIT2 NME1 NMI NMU NOLC1 NPM3 NRAS NTHL1 NTS NUDT1 NUDT15 NUF2 NUP107 NUP153 NUP155 NUP35 NUP37 NUSAP1 NXT2 OIP5 ORC1 PAFAH1B3 PAICS PAIP1 PAK1IP1 PANK1 PARL PARP1 PBK PCCB PCLAF PCNA PDCD10 PDCD5 PDCL2 PDRG1 PFAS PIK3R3 PIMREG PKMYT1 PKN2 PLAAT1 PLK1 PLK4 POLE3 POLR2K PPCS PPIF PPIH PPP4C PRAME PRC1 PRDX6 PRELID3B PRIM1 PRIM2 PRKCI PRMT3 PSAT1 PSIP1 PSMA4 PSME1 PSRC1 PTTG1 PUS7 PXMP2 RACGAP1 RAD21 RAD51AP1 RAD54B RAD54L RAE1 RALA RASSF9 RBBP8 RCN2 RECQL4 RFC3 RFC4 RFXANK RIOK1 RMI1 RNASEH2A RNF138 RPA3 RPAP3 RPE RPL39L RPP40 RPS21 RRM2 RRN3 RSRC1 RUVBL1 RUVBL2 SACK1D SCGB1D2 SDHAF3 SDHAF4 SEH1L SENP5 SEPHS1 SGO2 SHMT2 SINHCAF SLC16A1 SLC25A5 SLC5A3 SMC2 SMC4 SNRPA1 SNRPB SNRPC SNRPD1 SNRPE SNRPG SORD SPAG5 SQLE STIL STMN1 TACC3 TAF5 TARBP1 TFDP2 TFRC TGIF2 TIMM10 TIMM29 TK1 TMEM14A TMEM14B TMEM33 TMEM97 TOMM20 TOMM22 TOP2A TOPBP1 TPD52 TPD52L1 TPX2 TRIP13 TRIT1 TRMT1 TTK TYMS TYW2 UBA2 UBE2C UBE2T UBL5 UGT8 UNG UPF3B USP1 VRK1 WDHD1 WDR43 XK XPOT YBX1 YEATS4 ZMYM1 ZMYND19 ZNF146 ZNF165 ZNF22 ZNF239 ZNF257 ZNF367 ZNF623 ZWINT

Column: Table3.xls-Sheet1-Supplementary_Table_3_List_of_cancer_intrinsic_heterogeneity_and_stemness_associated_mRNAs
Genes (79): ACTL6A AIRIM AURKB BIRC5 BUB1B BUB3 BYSL CCNA2 CCT5 CDC20 CDC6 CDC7 CDCA8 CDK1 CENPK CHEK1 CLNS1A CPSF3 CSE1L CSTF3 DDX49 DHX15 DTL DTYMK ESPL1 EXOSC4 FBXO5 GINS1 GNL2 GTPBP4 HSPE1 KIF11 KIF18A KIF23 LSM2 LSM4 MAD2L1 MCM2 MCM4 MCM5 MCM6 MCM7 NCAPG NCBP2 NDC80 NUF2 PAK1IP1 PCNA PDRG1 PKMYT1 PLK1 POLR2K PRC1 PRIM1 PSMA4 RACGAP1 RAD21 RAE1 RFC3 RPA3 RRM2 RRN3 RUVBL1 RUVBL2 SEH1L SMC2 SMC4 SNRPA1 SNRPB SNRPD1 SNRPE SNRPG TIMM10 TOMM22 TOP2A TOPBP1 UBA2 UBL5 WDR43

Column: Table3.xls-Sheet1-Unnamed_1
Genes (13): BOP1 CPSF1 CSE1L EXOSC4 MED30 MYC PUF60 RAD21 RAE1 RPL8 RPS23 SRP19 VPS28

Column: Table4.xls-Sheet1-Supplementary_Table_4_List_of_79_models_used_in_this_article
Genes (586): ABCA1 ABCC4 ABCD4 ACAA2 ACADL ACOT11 ACOT8 ACOX1 ACOX2 ACSL1 ACSL5 ACTA2 ACTG1 ACTR3B ACVR2A ADA ADCY5 ADGRL4 ADIPOQ ADNP2 AGAP2 AGMAT AGPAT1 AK2 AKR1C4 ALCAM ALDOB ALOX12B ALOX15B ALPP AMACR AMH ANGPTL5 ANKRD16 AOC1 AOC2 AP5B1 APC ART5 ASB2 ATAD2 ATG13 ATG16L2 ATG4B ATG5 AVPR1B AXIN2 BATF BCAT1 BCCIP BCL6 BEX4 BID BLMH BMP4 BMP5 BNIP3L BRCA1 C5AR1 CAPN10 CAPN2 CAPRIN2 CASP1 CASP6 CAV1 CAV2 CBLN2 CCAR2 CCL19 CCL20 CCL22 CCL24 CCL28 CCNB1 CCNB3 CCNE1 CCNG1 CD109 CD177 CD19 CD1B CD2 CD22 CD36 CD55 CDC20 CDC25A CDC25C CDH6 CDK1 CDKN2A CDS1 CEBPB CELF4 CERS6 CHDH CIMIP2A CISH CLCA1 CLEC16A CLPSL1 CLU CMPK2 COL1A2 COL3A1 COX17 CPA3 CPT1C CPT2 CPXCR1 CR2 CRLF1 CRP CS CSGALNACT2 CSNK1A1 CTNNB1 CTSD CTSL CUBN CXCL1 CXCL12 CXCL13 CXCL2 CXCL3 CXCL5 CXCL8 CXCL9 CYB5R3 CYP24A1 CYP2D6 CYP2S1 DACT1 DACT3 DAPK1 DAPK2 DCBLD2 DDIT4 DDTL DDX52 DENND5B DENND6B DGKB DKK1 DKK3 DLC1 DMBT1 DNAI4 DNAJB1 DNAJB9 DOCK2 DPP7 DPYSL3 DRD4 DST DTX3L DUOX1 DUOX2 DUSP18 DUSP21 ECM1 EEF1A2 EFEMP1 EGFR EIF4A2 ELL ELL3 ENDOU ENOPH1 ENPEP ENPP2 EPHA6 EPHA8 EPHB2 EPHB3 EREG ERO1A ESM1 F2RL1 FABP4 FAM117B FAM221A FASLG FASN FBP1 FCER2 FDFT1 FGF11 FGF18 FGF19 FGF2 FGFR4 FKBP1B FLNA FLOT1 FLT3 FN1 FOXD4 FOXM1 FRMD6 FSCN1 FSTL1 FTCD FUCA1 GABRA3 GABRA4 GABRR2 GADD45B GAS6 GCNT2 GDF15 GFRA4 GJA1 GJB6 GLDN GLP2R GNAI3 GNPDA1 GPD1 GPD1L GPR15 GPR15LG GPRC5B GPX2 GPX3 GRSF1 GSPT1 GSR GSTM2 GSTM5 GTF2A2 GZMB HAMP HAX1 HCFC1R1 HCRTR1 HDC HDLBP HES6 HEYL HMGCS2 HOXC6 HS2ST1 HSP90B1 HSPA8 HSPB1 IGF2BP3 IGFBP2 IGFBP3 IKBKG IL15 IL1A IL1R2 IL20RB IL23A IL27 IL36R IL7 ILK IMPA2 INHBA INHBB INPP4B INSIG2 IRF1 ISY1 ITGA3 ITGA5 ITGB1 ITPRIP IZUMO2 JAG2 JDP2 JUNB JUP KCNE4 KICS2 KIF13B KIF15 KIF26B KLC4 KLK10 KRT6A KRT85 KYAT1 LAMA2 LAMC2 LAMP5 LARS2 LAYN LCA5 LDB3 LECT2 LEF1 LEMD1 LGR5 LIF LIMK1 LIPG LPCAT1 LPGAT1 LRP2 LRPAP1 LRRC59 LRRC8A LRRFIP2 LRTM1 LTB4R LUZP4 LYN MAGEA1 MAGEE1 MAL MAP4K4 MAPK9 MAPKAPK3 MAT1A MBTD1 MC1R MCM4 MCMBP MDM2 MEST METTL2B MFN2 MID1 MINPP1 MIPEP MMP1 MMP12 MMP9 MPC1 MPHOSPH6 MPO MRPL35 MRPL52 MRPS18C MSLN MTMR7 MTUS1 MVD MYH2 NAF1 NAT2 NCOA7 NDRG1 NEK4 NFATC1 NFE2L3 NGF NGFR NHLRC3 NHP2 NLGN3 NOPCHAP1 NOS2 NOTCH2 NOVA1 NOX1 NOX4 NPFF NPR2 NPR3 NR3C2 NRG1 NT5E NTF4 NUP50 NUP62 NVL OAS1 OBSL1 OGDHL OLFM4 ORAI3 ORM1 OSBPL3 OSBPL9 OXTR PABPC1L PABPC3 PAEP PAFAH1B3 PAOX PAX5 PCOLCE2 PCSK1 PCSK5 PDC PDE1B PDE6B PEA15 PEX14 PEX3 PFDN6 PGM2 PGPEP1L PGR PHAX PHF20L1 PHYHIPL PIGR PIK3CA PKM PLA2G4D PLAAT3 PLAU PLCE1 PLCG2 PLIN4 PLK1 PLOD2 PLOD3 PLP1 PLXNB3 PMM2 PNLDC1 PNPLA4 PNPO PODXL POLE POLG POMT1 POSTN POU4F1 PPARGC1A PPIP5K2 PPP1R15A PRELID2 PRICKLE1 PRKDC PROK1 PRPH PRR14L PSMD3 PSME1 PSPC1 PTGDR PTGDR2 PTGDS PTGES3 PTH1R PTPN14 PTPN3 PTPRB PTRH1 PTRH2 PUS7 QRFP R3HDML RAB3B RAET1E RASGRP2 RBCK1 RBP1 RETNLB RHNO1 RHOC RNASE7 RNF113A RORC RPL3L RPN2 RPP14 RPS25 RPS6KA1 RPS6KB1 RRP1B S100A10 S100A14 S100A2 S100A3 S100A4 S100Z SAV1 SCD SCG2 SCGB2A1 SCTR SDCBP SEMA3A SEMA3D SEMA3F SEPHS1 SERPINA1 SERPINE1 SEZ6L2 SFRP1 SFRP2 SFRP4 SFTA2 SGPP2 SH3BP2 SHC1 SHOC2 SIGLEC7 SIRT1 SIX4 SKAP1 SLC10A2 SLC1A5 SLC27A3 SLC2A3 SLC38A9 SLC4A2 SLC4A4 SLC6A1 SLCO4C1 SLIT2 SMC1B SNCB SORCS2 SOWAHA SOX17 SPG7 SPHK1 SPIB SPOCK1 SPP1 SRC SRD5A3 STC1 STMN1 SYP TACSTD2 TAGLN TCL1A TDRD6 TDRD7 TENT5C TERF2IP TERT TFAP2C TG TGFB1 THBS1 THBS2 TIMP1 TM4SF1 TM4SF4 TMCO6 TMEM270 TMPRSS2 TNFAIP8 TNFRSF11A TNFRSF19 TNS1 TP53 TP63 TPM1 TRAF3 TRIOBP TRIP13 TTC22 TUBA1C TUBB2B UBAP2 UCN UCN3 UGT2A3 UGT2B17 ULBP2 ULK1 ULK3 USP14 UTS2 UVRAG VAMP7 VEGFA VGF VIM VIP VTN WNT11 WNT5A WWTR1 XCR1 XDH YWHAB ZBTB34 ZBTB44 ZC3H12C ZC3HAV1L ZDHHC21 ZFPM2 ZNF426

Column: Table6.xls-Sheet1-Supplementary_Table_6_List_of_mRNAs_in_each_module
Genes (29): ATF3 BTG2 CCNL1 CD46 CLDN4 EGR1 EGR3 FOS FOSB HSPA1A HSPA1B IER2 JUN JUNB KLF6 MCL1 MT-ATP6 MT-CO1 MT-CO2 MT-CO3 MT-CYB MT-ND1 MT-ND2 MT-ND3 MT-ND4 MT-ND5 NR4A1 ZFP36 ZFP36L1

Column: Table6.xls-Sheet1-Unnamed_1
Genes (30): AOAH ARHGAP9 CD247 CD52 CD53 CST7 CTSW GFI1 GIMAP4 GNLY GZMA GZMB HAVCR2 KLRB1 KLRD1 LCK LCP2 LSP1 NCR3 NKG7 PRF1 PYHIN1 SAMD3 SH2D1A SIRPG SLA2 TESPA1 TMEM156 XCL1 XCL2

Column: Table6.xls-Sheet1-Unnamed_2
Genes (25): ACKR1 CD38 CH25H CRYBA4 CXCL10 CXCL11 GBP1 GBP4 HTR3E IDO1 IFIH1 IFIT1 IFIT2 IFIT3 IFNL2 ISG15 ISG20 MX1 OASL SAMD9 TAP1 TIMD4 TMEM171 TNFSF10 WARS1

Column: Table6.xls-Sheet1-Unnamed_3
Genes (30): FAU NACA RPL10 RPL15 RPL18 RPL24 RPL26 RPL29 RPL3 RPL30 RPL32 RPL35A RPL36 RPL37A RPL39 RPL41 RPL8 RPL9 RPS12 RPS13 RPS14 RPS16 RPS19 RPS27 RPS27A RPS28 RPS29 RPS3 RPS3A RPS5

Column: Table6.xls-Sheet1-Unnamed_4
Genes (30): ASPM ATAD2 BUB1 CDC25C CDCA3 CDKN3 CENPF CEP55 CLSPN DLGAP5 ESPL1 FAM111B FANCI H2AZ1 H4C3 HMGB2 KIF11 MKI67 MYBL2 NCAPG PBK PCLAF RAD51 RAD51AP1 SPC25 STMN1 TPX2 TUBA1B TYMS UHRF1
